Paper: PMC4258952
Source: Rummagene, which extracts columns of genes from supplementary tables. Genes are given as human symbols even where the study used another organism, and not in the table's order.

Column: 12881_2014_Article_106.nxml--Unnamed_0
Caption: of the target assay and “e” is the concentration of the reference assay (Table **5**)  Copy number values for EvaGreen-based ddPCR assaysDGCR8TRMT2ARANBP1ZDHHC8LOC284865RTN4RDGCR6LSCARF2SHGC-2421HIC2Average
Genes (8): DGCR6L, DGCR8, HIC2, RANBP1, RTN4R, SCARF2, TRMT2A, ZDHHC8
